Source: Rummagene, which extracts columns of genes from supplementary tables. Genes are given as human symbols even where the study used another organism, and not in the table's order.

Genes (6): CCL2, PHGDH, IFNA1, IL6, IL1A, CALCA
Column: 41467_2019_13894_MOESM11_ESM.xlsx-Fig5-Fig5J

Paper: PMC6940362
